Paper: PMC6509558
Gene lists read by software from the paper's tables and supplementary files (Rummagene). Names were converted to human gene symbols, whatever the organism studied; row order is not kept.

Column: v1.xml-Table_1-Unnamed_1; v1.xml-Table_2-Expression_alteration
Genes (20): KDM5B, KDM4C, KDM6B, KDM3A, KDM2B, KDM4E, KDM6A, PHF8, KDM2A, KDM4B, KDM7A, KDM5C, UTY, PHF2, KDM5A, KDM3B, KDM4A, KDM5D, JMJD1C, KDM4D

Column: v1.xml-Table_1-Structural_functional_domains
Genes (18): KDM4E, KDM3B, KDM5D, KDM2B, PHF8, KDM3A, KDM4D, KDM4B, UTY, KDM5C, KDM2A, KDM4C, PHF2, KDM5B, JMJD1C, KDM6B, KDM4A, KDM6A

Column: v1.xml-Table_1-Histone_PTM_specificity
Genes (12): KDM7A, KDM2A, PHF8, KDM5D, KDM5C, KDM5B, PHF2, KDM5A, KDM4A, KDM4C, KDM2B, KDM3A
